Paper: PMC5363871
Gene lists read by software from the paper's tables and supplementary files (Rummagene). Names were converted to human gene symbols, whatever the organism studied; row order is not kept.

Column: pone.0174265.s008.docx-0-Gene
Caption: E2 L3 (UBE2L3), Vimentin (VIM) and Tyrosine 3-monooxygenase/tryptophan 5-monooxygenase activation protein, zeta (YWHAZ), (see **S4 Table**)  Primer and product sequences for the sequencing targets.(DOCX)  Click here for additional data file
Genes (12): FBLN1, LAMC1, UBE2L3, PSMA2, HINT2, PXDN, PSMA7, YWHAZ, LTBP2, TGFB1, VIM, LTBP1
